Source: Rummagene, which extracts columns of genes from supplementary tables. Genes are given as human symbols even where the study used another organism, and not in the table's order.

Genes (24): AKR1C3 CBFB CEP126 CXXC4 EPB41L3 FEZ1 GPR15 GSKIP HBG2 HENMT1 IFI27 IGSF10 ILDR2 KLRF1 MAP3K6 NEFL PCDHGB7 POLR2K PRICKLE2 SASH1 ZCCHC17 ZNF595 ZNF600 ZNF732
Column: genes-16-01277.nxml-Table_2-Gene_Symbol

Paper: PMC12652065
